Paper: PMC4997333
Gene lists read by software from the paper's tables and supplementary files (Rummagene). Names were converted to human gene symbols, whatever the organism studied; row order is not kept.

Column: srep32038.nxml--Gene_Position
Genes (6): GNA11, GNAS, KIT, KRAS, SMAD4, TP53
